Paper: PMC12562582
Source: Rummagene, which extracts columns of genes from supplementary tables. Genes are given as human symbols even where the study used another organism, and not in the table's order.

Column: ijms-26-09995.nxml-Table_1-GeneName
Genes (10): HBB TMSB4X CPSF6 GLUL SPRR3 HBA1 PRR27 CRISP3 SCAF4 S100A9

Column: ijms-26-09995.nxml-Table_2-GeneName
Genes (8): ALB VASP PTMA SBSN PRDX5 GCA CFL1 ACTB
